Paper: PMC3932405
Source: Rummagene, which extracts columns of genes from supplementary tables. Genes are given as human symbols even where the study used another organism, and not in the table's order.

Column: mp20132x2.xls-Table_S5-Unnamed_4
Caption: Click here for additional data file
Genes (15): ADGRV1, ALK, CLSTN2, CSMD1, DPP10, ERG, EVPL, GUCY1A2, KRTAP10-6, LRMDA, MICB, NUP210, PEPD, TBC1D22A, WDR37

Column: mp20132x2.xls-Table_S5-Unnamed_6
Caption: Click here for additional data file
Genes (23): BICD2, CDH8, CDK3, CEBPG, CLIP4, FBP1, IPPK, IQSEC1, KCNG4, KLF12, KRTAP10-6, LYSMD3, MUC21, MYOM2, NMNAT3, PTPRS, RASSF10, SH3RF3, SHB, TRPM3, TSPYL5, XKR9, ZNF33B

Column: mp20132x2.xls-Table_S6-Unnamed_7
Caption: Click here for additional data file
Genes (19): ALK, CACNB2, CDH13, CLSTN2, COBLL1, CSMD1, DSE, FOXP1, GALNT15, GRIK1, GUCY1A2, KCND2, NUP210, OSBPL10, SDK1, SNX29, ST3GAL3, TTC39A, WDR37

Column: mp20132x2.xls-Table_S6-Unnamed_8
Caption: Click here for additional data file
Genes (19): CLIP4, GRB14, IQSEC1, MPHOSPH6, MYOM2, NFIB, NMNAT3, RASSF10, RNF11, SH3RF3, SHB, SLC39A12, STC2, STT3B, TNFRSF17, TRPM3, TSPYL1, TSPYL5, ZNF438

Column: mp20132x2.xls-Table_S6-Unnamed_9
Caption: Click here for additional data file
Genes (22): ALDH1B1, BOD1, BTBD10, CEMIP2, CLDN17, CREB3L1, DPH3, EIF4E3, EPS15, HSBP1, LYZL1, NSUN6, SLC38A11, SNX29, SOWAHC, TRIM42, TSPAN12, TTC39A, YPEL5, ZDHHC21, ZNF536, ZNF860

Column: mp20132x2.xls-Table_S8-Unnamed_5
Caption: Click here for additional data file
Genes (5): BBS4, CNTNAP5, CTNNA3, KCNAB1, PTPRQ

Column: mp20132x2.xls-Table_S8-Unnamed_7
Caption: Click here for additional data file
Genes (5): ADPGK, BCL11A, HS3ST3A1, LRRTM3, SSR3

Column: mp20132a.nxml--Unnamed_2
Caption: were successfully genotyped, of which nine demonstrated a directionally consistent association at nominal significance (**Table 1**)  P-values from association analysis of stage 1, stage 2 and German-Dutch samples and combined analysis of stage 1+stage 2 and stage 1+stage 2+German Dutch samples. The odds ratio (OR) is given and minor allele frequency (MAF) in cases and controls is also givenNearest geneARNTLCDH13FOXP1ZEB1ST3GAL3CACNB2RUNDC2ASTC2
Genes (8): BMAL1, CACNB2, CDH13, FOXP1, SNX29, ST3GAL3, STC2, ZEB1
